Gene lists read by software from the paper's tables and supplementary files (Rummagene). Names were converted to human gene symbols, whatever the organism studied; row order is not kept.

Genes (6): KAT2A KAT2B KAT6A KAT6B KAT7 KAT8
Column: JO2023-4616682.nxml-Table_1-Family

Genes (5): HDAC2 HDAC6 HDAC7 HDAC8 HDAC9
Column: JO2023-4616682.nxml-Table_4-Name

Paper: PMC11401686
